Gene lists read by software from the paper's tables and supplementary files (Rummagene). Names were converted to human gene symbols, whatever the organism studied; row order is not kept.

Genes (70): AR ATF2 BRCA1 BRD2 BRD4 BRD7 CBFB CEBPB CHD1 CTCF DDX5 DUX4 E2F4 E2F6 EBF1 EP300 ERG FLI1 FOS FOXA1 FOXA2 FOXM1 GATA4 GATA6 HDAC2 JUND KDM4A LMNB1 MAFK MAX MED1 MEF2A MXI1 MYB MYC MYOD1 NCOR1 NKX2-1 NR3C1 POLR2A RAD21 RBBP5 RELA RNF2 RUNX1 RUNX1T1 RUNX3 RYBP SMAD1 SMAD3 SOX2 SP1 SPI1 STAT1 STAT3 SUMO2 TAF1 TAF3 TBL1X TBP TCF12 TCF3 TF TFAP2A TFAP2C TRIM28 WDR5 YY1 ZBTB7A ZNF263
Column: 13046_2025_3607_MOESM3_ESM.xlsx-Sheet1-Top_TF_with_a_predicted_binding_site_in_ETAR

Paper: PMC12784578
